Paper: PMC9088131 (part 4 of 4)
Source: Rummagene, which extracts columns of genes from supplementary tables. Genes are given as human symbols even where the study used another organism, and not in the table's order.

Column: 13073_2022_1051_MOESM4_ESM.xlsx-MEN108_CG_clusters-gene
Caption: We next focused on resolving the immune cell (PTPRC+, which encodes CD**4**)  Additional file 4: DEGs of different Seurat objects
Genes (799): PUS7L, DNAJC21, STT3B, TBC1D2B, DDHD1, PHC1, CHRNB3, KDR, SLC2A10, CNKSR3, UTRN, BSDC1, ABCA1, CRELD1, LATS2, ZBTB1, DAP, GUF1, C2CD5, KANTR, IGSF3, NUDT4, ABRAXAS1, PAQR5, CAMKK2, MORC4, RC3H1, FAN1, WIZ, SKP2, SFXN1, TFCP2, ZNF136, FMO1, CDC42EP3, SLC25A40, RABEP1, CEP170, MBD5, WDR70, TET2, FZR1, SNX25, UHRF2, EGFL7, POC1B, ZNF512, IL11RA, USP13, KPNA1, ANKH, RECK, INTS1, ING5, CEMIP2, DFFA, VPS53, NAP1L3, RIC1, MYO9A, CYP1B1, SYNRG, ITGA6, B3GALNT1, POU6F2, PPP1R1B, DAB2, SPRYD7, HEATR1, DDAH1, CRTC3, YLPM1, DCBLD2, RNGTT, AHCTF1, SLC16A2, ZNF277, FARP1, VARS2, GALNT2, RUSC2, MAP4K5, ELK4, DRC4, HERC3, METAP1, TCF12, F8, COL3A1, MAP1B, NTRK2, ZCCHC7, NUMBL, POFUT4, TRANK1, SMAD1, RASA1, PRDM5, PCNX1, OSMR, ZNF254, IQSEC1, DSE, ADRB2, ZMYND19, RBFOX2, F11R, IFI44L, USP48, WDR59, PLEKHG4B, PLXNA4, CNTNAP3, UBR2, AFF1, FBXO2, C7, DCAF15, PARP14, LTBP2, AEBP1, CTDSPL, IGFBP6, ZNF830, UBIAD1, KLHL7, EBF1, URGCP, WDSUB1, IFT74, GLE1, NTAQ1, DROSHA, SFMBT1, H6PD, DHX38, L3HYPDH, POFUT3, UBXN7, PEX7, FBXL7, CCN4, METTL15, C5orf22, BCL9L, TP53INP2, PHF1, FBXO32, DNAJB5, KIZ, TMEM8B, CFB, KDM5A, ATG2A, RGP1, NHS, CBR4, MAPK6, SLC2A1, HSCB, SPEF2, TRIM2, SNAPC3, DCN, TTC28, MYLIP, PACS2, ANK3, APOLD1, NCOA3, PIK3C2B, SLF2, COG7, NBPF9, AMBRA1, SAMD12, GBF1, SNAPC1, LRRC57, ITGA5, ZNF117, KLHL9, MSH2, CD14, SPECC1L, PSEN2, ADK, MAD1L1, NUP155, SMARCA2, SERPINF1, CCDC171, ZSCAN26, SAMHD1, FRAT2, DKK2, MX1, BCL7A, PPP2R5A, CDH23, FOXO1, PAXBP1, CSPP1, SLC37A3, FASTKD1, KAT6B, IRAK4, CYP20A1, IFIT1, PRKD2, CEP70, FBN2, GTF2A1, TBP, LEMD3, SRF, KDM5C, NPR3, PEAK1, ROM1, FARP2, FN1, CRNKL1, SMYD3, MAN1A1, ADAR, OBI1, TCERG1L, CAAP1, LIFR, VCAM1, EGFR, SLC35E3, LAMB1, BAZ2A, HSPH1, RNASEH1, ATXN7L3, PALLD, PHF2, EXOC6, ELOA, SIGMAR1, PANK3, DKC1, DIS3L2, FGF2, PLEKHA5, TRIP11, JADE2, GFM2, CACUL1, URB1, ENC1, ARFGEF2, SPATA13, SEC23A, NBPF14, MIDEAS, ALDH5A1, TNS3, TBCD, GJA1, MINPP1, SEMA3D, TLK2, NUDT2, RNF38, CLIP4, FLCN, HELQ, MYH10, DIPK2A, EXTL3, DOCK5, GANC, NLGN2, EHBP1L1, MACIR, UVSSA, GPR83, JOSD1, RHBDD1, NEK4, CCN1, ZBTB22, CHST14, KLHL36, DAAM1, RAB11FIP2, CRTC2, ZNF460, PDE4DIP, SGCE, RGS5, SLPI, ZBTB10, LDB2, SLC26A6, GLS, ZNF395, NRP2, TCHP, MINDY2, IGFBP5, C12orf75, UCHL5, WNT5A, FAM168A, FREM1, CCND2, DENND4C, STAM2, TJP2, TRIQK, ADCY2, HACD4, USP40, RIMOC1, ADAM12, RORA, OSBPL11, DNASE1, NAA35, CKB, CEP126, FAM53C, IFIT2, PHACTR1, ZNF267, PRKAA1, GBA2, YME1L1, TTC39B, STAT2, COL8A1, ARL6IP1, GIT2, SPATS2, NAF1, DDR2, PNPO, ABCB7, DTWD2, OTULIN, ZNF260, ANKRD33B, EGR1, FMNL2, MAP1S, TSPYL1, PMS1, CALCRL, IGSF10, EGFL6, SOCS5, CYTH3, IFIT3, ALCAM, GUCD1, ANK2, NEXN, MNT, EFR3A, ASB8, SYNJ1, SLC25A13, DMAC2L, ITSN1, IDUA, FKBP15, MANEA, CDC37L1, PRKAR2B, COL1A1, DNMT3A, POLR1G, RIT1, TXNRD3, RAI14, IL1R1, MPDZ, AMPD2, FXR2, TMEM97, ZFP30, EMC9, EPS8, HECTD2, CDK5RAP1, UPF3A, PNPT1, DOT1L, ZRSR2, ZFR, ARID2, ICE1, PORCN, TMEM161B, BPHL, HDAC9, SNAPC2, FBN1, ZHX1, SGPL1, SESN2, DCAF10, PUM3, IFT80, GAP43, RHNO1, PUM1, CNOT6, BRIX1, RPP14, FAM120B, ATXN1, RPP25L, MAML1, TAPT1, PEG3, PRH1, MFN2, PIKFYVE, PTN, ALDH18A1, EPHA7, CEP112, FKTN, FILIP1, ARID1A, CARS1, DCP2, BGN, CDKN2A, HEG1, LBR, ZNF444, CHST3, NEMP2, SLC13A3, MICAL2, CEP162, USP45, ZC3HAV1, MTRR, POLR3C, ERN1, IFI35, CARD16, CHD4, TBC1D14, GHR, CMTR2, SCD, FAM135A, NACC2, NID1, UTP14A, TCF7L2, LARP4B, NIBAN1, PDPR, PARN, FBXL12, TARS1, BAG4, GPN2, BTBD7, TCOF1, NOL4L, DNAJC16, CCN2, EXOC3, CHST2, HPGD, PPP2R5C, HPS4, PDZD2, HUS1, PRKAA2, LNX2, SLC36A4, MPI, MAF, CDK2, ADAM17, COX15, CPT1A, TRAPPC8, CES2, WIPF1, CASK, ZNF292, SLC1A3, RBSN, C2orf68, LGR4, STX16, DPYD, NCAPD2, NECAP1, KYAT3, PMM2, TRPM4, EPG5, CASP6, TSPYL4, PARP9, GOLPH3, RIOK2, WDR35, NASP, ZNF143, CELF2, TNFAIP3, RFC5, EMC1, DAPL1, PSTK, ACIN1, DIMT1, SIN3B, GMFB, FABP5, BST2, ACAD9, KCTD20, TUSC1, JMJD4, NT5E, NID2, INO80, ZBTB25, COL4A5, COL18A1, MOB1B, DELE1, COQ8A, KLF6, FNIP2, DOCK1, TAF3, ATP6V1A, KCNT2, KLHL28, CCDC107, ZBTB35, CPE, MYO10, RLF, ZNF507, CBL, RND3, CHSY1, C2CD3, ITPRID2, RAC3, GPNMB, APOBEC3C, CEP95, RICTOR, ZNF644, ROCK1, AKAP17A, PRSS23, BNC2, LIAT1, TMUB2, CPA4, RNF34, ANKRD36, PPP3CA, ZNF431, NBPF26, VPS54, MLLT3, PPIL1, FSTL1, PIGL, TXNDC11, BRAP, EXOSC3, CDC14A, DVL2, NUP205, IFT172, DHX33, RUFY2, KLF12, CNEP1R1, SUGP2, ABHD2, CFLAR, ENPP2, EPHB4, ADAMTS17, CD99L2, RANBP3L, CINP, AASDH, BRWD3, QTRT2, SMU1, RANBP6, CNOT9, CASP2, PARP3, NGLY1, EP400, BRD9, ERV3-1, ANKHD1, NUMB, SAMD4B, GOLPH3L, L3MBTL4, RIGI, MFAP5, LDLRAD4, ARMCX6, PLS3, ZNF445, BTD, ING2, AK3, PHKA1, CA8, NOL3, NADK2, ZNF331, DIDO1, SCAF4, PEX10, CNTNAP3B, CD74, HIVEP1, UBE2R2, SLC2A12, OPA3, NSDHL, ACCS, ADAMTSL1, PRUNE1, PLAAT4, NUS1, TNFSF10, ZNF704, BASP1, CASP3, RANBP9, CPXM1, HERC1, CPEB3, ZNF382, NAA16, TOR1B, MTHFD1L, GAL3ST4, POLI, FRYL, TMEM260, INTS10, ARAP1, TBX15, PCNX4, DDX19A, DZIP1, RFX5, OLFML3, NPLOC4, SFRP4, LYSET, RFLNA, MAP4K3, EGFLAM, VAPB, PEX13, LMBRD2, SLC22A2, C21orf91, ELN, TNS2, KDM4C, CUBN, SLC30A6, NIPBL, COL6A3, BRD10, USP36, NUBP1, GPHRA, USP6NL, TMEM181, ZNF880, CCDC152, RREB1, TRAPPC10, FTSJ3, NAALADL1, TANC1, CNTLN, ZNF426, CCDC125, SLC16A12, ATP1A2, NT5C2, FGFR1, POLR1A, PAPLN, HS6ST1, ELOVL2, GCA, FAM156A, NFKBIZ, KRABD4, USP12, SLC30A5, ANKRD44, ZBTB11, APP, NFX1, EPSTI1, ARID5B, DSP, ZNF224, PTPRE, MFSD8, RAD1, MSANTD4, HAUS3, RAB3GAP1, APTX, FMO2, TIGD7, CLN8, MIMS1, PLXND1, ADNP2, RABGEF1, TRMT10B, CDK6, AUTS2, PPP2R3A, PLAA, DGKD, CEP290, SLC12A7, MTAP, ABLIM3, ZNF430, SLFN12, RIPK1, IDS, GPAM, ZNF275, TRIM38, B3GALT4, FIBIN, PRG4, IPO8, ARHGEF10, CPSF2, RBM43, USPL1, WNK3, GCNT2, ANKRD26, TOM1L2, SAMD9L, SSH1, AKAP8, ATR, PKP4, CDH11, MED14, NSD2, LHFPL2, ZDHHC17, IRS1, CLMP, PGGT1B, DGKZ, TRMT6, SMOC2, SNTB2, ENKUR, FBLN1, MCMBP, NEK9, N4BP2, CORO1C, ISG15, TRIM26, IDI1, TASOR2, ENPEP, PTPN18, PDZD8
